Paper: PMC12160127
Gene lists read by software from the paper's tables and supplementary files (Rummagene). Names were converted to human gene symbols, whatever the organism studied; row order is not kept.

Column: 13058_2025_2057_MOESM2_ESM.xlsx-S1-Hit
Genes (73): AHR, ANKRD22, ANO1, AR, CCL23, CD36, ESR1, ETV6, FABP4, FAM50A, FOSL2, FUS, GATA1, GATA3, GJA5, GNAS, GPX3, GREB1, GRHL2, HES2, HOXA3, HOXA4, HOXA5, HOXA6, HOXA7, HOXD3, HOXD4, HTR3A, ICAM2, ITPKB, JMJD1C, KRT5, LDB1, LMO2, LYL1, M1AP, MEF2B, MEIS1, MEST, NCOR2, NR3C1, PBX1, PEG10, PEG3, PPARG, PQBP1, PRDM6, PRR29, PRRX1, RFTN1, RUNX1T1, RXRG, SEMA3E, SGCE, SLC35A2, SLC8A1, STRA6, SYT8, TAL1, TBC1D30, TCF4, TEAD1, TESPA1, TLE3, TMEM273, TNIP1, TP63, TP73, USP24, ZBTB16, ZIM2, ZNF217, ZNF318

Column: 13058_2025_2057_MOESM2_ESM.xlsx-S2-Hit
Genes (62): ADGRG4, AIM2, ARID2, ASXL1, BDH2, BTF3L4, CBX8, CCL22, CCNT2, CDCA2, CENPE, CES1, CES5A, CHCT1, CLCA4, CNOT3, CX3CL1, DESI2, EGR3, EIF2S3B, ESD, FABP12, FAM3A, FRG2, GDF11, GIMAP7, GNG8, GUCA2B, H1-0, HCFC1R1, HMGN3, HSPA5, INTS11, KDM4C, KLF5, LCE3A, LCE3B, LMO1, MAP9, MAPK1, MELK, MOCS2, NCAPH2, NSMCE4A, PATL1, PGRMC1, PHACTR1, PROK2, RAG2, RFLNB, RTL6, SMKR1, TAF3, TASOR, TEX13C, TMEM235, TRIM25, TUBA3C, UHRF2, USP32, ZBTB14, ZNF202

Column: 13058_2025_2057_MOESM2_ESM.xlsx-S3-Hit
Genes (66): ADGRD1, AHR, AR, ATF7IP, CACNA1E, CDCA2, CDH4, CELF2, CREB5, DLGAP2, DPP6, ESR1, EZH2, FMN2, FOSL2, FOXA1, FOXA2, GATA3, GREB1, GRHL2, GRID1, HES2, HOXA3, HOXB13, HOXD10, HOXD8, JARID2, MYT1L, NEUROG2, NR3C1, NTM, OPCML, OTX2, PAX3, PAX6, PCDHGA1, PCDHGA2, PCDHGA3, PCDHGA4, PCDHGA5, PCDHGA6, PCDHGA7, PCDHGA8, PCDHGB1, PCDHGB2, PCDHGB3, PCGF2, PIAS1, PRDM16, PTPRN2, RBFOX1, RIMBP2, SDK1, SP140, SUZ12, TCF21, TEAD1, TENM2, TLE3, TMEM132D, WT1, ZFP57, ZIC1, ZIC4, ZNF217, ZNF536

Column: 13058_2025_2057_MOESM2_ESM.xlsx-S4-Hit
Genes (25): ALOX12, ASB3, CTBP1, GPR75, HOXA2, HOXA3, HOXA4, HOXA5, HOXA6, HOXA7, ISLR, KDM4B, LHX6, NCOR2, NEUROG2, NFIX, PSME4, SPON2, STRA6, TCF21, TEAD1, TP63, TP73, TTC22, ZBTB20

Column: 13058_2025_2057_MOESM2_ESM.xlsx-S5-Hit
Genes (5): EBF1, ERBB2, MIEN1, OSBPL3, PRKN

Column: 13058_2025_2057_MOESM2_ESM.xlsx-S6-Hit
Genes (77): ADARB2, AHR, ALK, APBA2, APOBEC3B, AR, ARRB1, ATP10B, BACH2, C11orf21, CHST8, CREB5, DAB1, DAXX, DOCK2, ESR1, ETS1, ETV6, FBXL7, FOXA1, FOXA2, FOXC1, GASK1B, GATA3, GATA6, GREB1, GRIK3, GRIK4, H2AX, HES2, HMG20A, HOXA3, HOXB13, HOXD3, IGSF21, ITPKB, JMJD1C, KCNJ16, LMO2, LTBR, LYL1, LZTS1, MAB21L1, MEIS1, MEIS3, MPPED1, MYO18B, NCOR2, NFIX, NFKB2, NKX3-1, NR3C1, PBX1, PCBP3, PIAS1, PREX1, RARA, RELB, RIPOR2, RUNX1T1, RYR2, SLC9A9, SMIM40, SND1, SPIB, TAPBP, TBX21, TERF1, TLE3, TLX1, TSPAN32, ZBTB16, ZBTB22, ZNF217, ZNF516, ZNF597, ZXDC

Column: 13058_2025_2057_MOESM2_ESM.xlsx-S7-Hit
Genes (101): ADAMTS2, ADARB2, ADGRD1, AHR, AR, ASIC2, ATF7IP, BACH2, C14orf39, CDH4, CELF2, CREB5, DLGAP2, DMRTA2, DPP6, ESR1, ETV6, EVX1, EZH2, FMN2, FOSL2, FOXA1, FOXA2, GATA3, GREB1, GRHL2, GRID1, HES2, HMG20A, HOXA3, HOXA4, HOXA5, HOXA6, HOXB13, HOXD10, HOXD8, HOXD9, IKZF1, JARID2, LMO2, LYL1, MEIS1, MYT1L, NCOR2, NEUROD1, NEUROG2, NFIX, NKX2-1, NR3C1, NTM, OPCML, OR11A1, OTX2, PAX3, PAX6, PCDHGA1, PCDHGA2, PCDHGA3, PCDHGA4, PCDHGA5, PCDHGA6, PCDHGA7, PCDHGA8, PCDHGB1, PCDHGB2, PCDHGB3, PCDHGB4, PCGF2, PIAS1, PRDM16, PRDM6, PTPRN2, RBFOX1, RIMBP2, RUNX1T1, SDK1, SIX6, SOX2, SP140, SPIB, SUZ12, TCERG1L, TCF21, TEAD1, TENM2, TENM4, TLE3, TLX1, TMEM132C, TMEM132D, TP63, TP73, TSHZ3, WT1, YAP1, ZFP57, ZFPM2, ZIC1, ZIC4, ZNF217, ZNF536

Column: 13058_2025_2057_MOESM2_ESM.xlsx-S8-Hit
Genes (96): ACSM1, ADAMTS5, ADGRG4, AIM2, AOC2, ARID2, ASXL1, BDH2, BIRC5, BLMH, BTF3L4, BTG2, C18orf54, CBX8, CCNT2, CDCA2, CENPE, CES1, CES5A, CHCT1, CLCA4, CNOT3, DESI2, DSG3, ECHDC1, EGR3, EIF2S3B, ERCC6, ERP44, ESD, F3, FABP12, FAM240A, GAGE10, GDF11, GIMAP7, GRHL3, GTF2H5, GUCA2B, H1-0, H1-4, HEY1, HMGN3, HSPA5, IGF2, INS-IGF2, INTS11, KDM4C, KLRG1, KRTAP4-16, KRTAP4-8, KRTAP4-9, LCE3A, LCE3B, LIN7A, LMO1, MAP9, MAPK1, MDM2, MELK, NCAPH2, NSMCE4A, PATL1, PCGF1, PGRMC1, PLA2G1B, PPP1R8, PROK2, PRSS21, RABEPK, RAG2, RFLNB, RTL6, S100P, SATB1, SERAC1, SIAH2, SPMIP3, SPRR1B, SPRR2D, STARD6, TAF3, TASOR, TEX13C, TMEM235, TUBA3C, TXNDC12, UHRF2, UPK3B, USP32, ZBTB14, ZBTB26, ZNF202, ZNF484, ZNF706, ZXDC

Column: 13058_2025_2057_MOESM2_ESM.xlsx-S9-Hit
Genes (85): ABCG1, AHR, ANKRD22, ANO1, AR, CCL23, CCNY, CD36, CEBPG, CHST12, COCH, EBF1, ESR1, ETV6, FABP4, FAM50A, FLNA, FOSL2, FUS, GATA1, GATA2, GATA3, GATA4, GJA5, GNAS, GPX3, GREB1, GRHL2, HES2, HOXA3, HOXA4, HOXA5, HOXA6, HOXA7, HOXD3, HOXD4, HTR3A, ICAM2, ITPKB, JMJD1C, KRT5, LDB1, LMO2, LYL1, M1AP, MEF2B, MEIS1, MEST, NCOR2, NOSTRIN, NR2F1, NR3C1, PBX1, PEG10, PEG3, PPARG, PQBP1, PRDM6, PRR29, PRRX1, RFTN1, RUNX1T1, RXRG, SEMA3E, SGCE, SLC35A2, SLC8A1, STRA6, SYT8, TAL1, TBC1D30, TCF4, TEAD1, TESPA1, TLE3, TLX1, TMEM273, TNIP1, TP63, TP73, USP24, ZBTB16, ZIM2, ZNF217, ZNF318

Column: 13058_2025_2057_MOESM2_ESM.xlsx-S10-Hit
Genes (102): ABCG1, AHR, AKR1C2, ALX4, AR, BEX5, BLID, CA2, CCDC80, CEBPG, CEP76, CLSTN2, DEFB115, DLGAP2, DMRTA2, DSCAM, DXO, EBF1, EN1, FABP4, FGFR2, FOSL2, FRMPD4, FUS, GABRB3, GATA4, GNAS, GPR42, GREB1, GRHL2, GRM4, GSC, HAND2, HES2, HIF3A, HIVEP1, HLX, HOXA1, HOXA2, HOXA3, HOXD10, HOXD11, HOXD3, HOXD4, HRH2, HSD17B11, INA, IRAG2, KRT24, KRT33B, KRT34, LMO2, LYL1, MCUR1, MEIOB, MEIS1, MSX1, NFE2L1, NOSTRIN, NPHS2, NR2F1, NR3C1, NRG3, PDE1A, PM20D1, PMP2, POU1F1, PPARG, PRDM16, PRDM6, PRR27, PRRX1, PSMG2, PTPRN2, RAB8B, RBFOX1, RBFOX3, RNASE2, RUNX1T1, SCGB1D4, SIX1, SKIC2, SUFU, SYTL1, TBX3, TEAD1, TENT5D, TFF3, TLE3, TLL1, TMEM252, TMPRSS11A, TNS1, TP63, TP73, TRANK1, TSPYL2, WHR1, ZBTB16, ZFHX3, ZFPM2, ZNF217
